Paper: PMC4920407
Source: Rummagene, which extracts columns of genes from supplementary tables. Genes are given as human symbols even where the study used another organism, and not in the table's order.

Column: pgen.1006119.s017.xlsx-S10_Table-Unnamed_1
Caption: results, but are included in the supplementary tables for the FA-associated variants for comparison (S1–**S10**)  Information about SNPs of interest.(XLSX)  Click here for additional data file
Genes (6): ACSL6 CERS4 CPT1A DTD1 FADS2 LPCAT3
